Paper: PMC12487861 (part 2 of 3)
Source: Rummagene, which extracts columns of genes from supplementary tables. Genes are given as human symbols even where the study used another organism, and not in the table's order.

Column: jciinsight-10-193038-s225.xlsx-Fig_2i-Unnamed_0
Genes (2254): BHLHE41, EGR1, IL18BP, SRSF2, ILRUN, FHL2, MT-CO1, THYN1, ZMYND11, RAB24, PTX3, SERTAD2, TPRA1, CRTC1, PRKDC, CSNK2B, NDRG1, IL18, UBAC1, YY1, TMEM38B, RGS11, ZYX, PPIA, CDC42SE1, MT-ND5, MT-ATP8, ITGA9, SPTY2D1, RILP, GOSR1, MTIF3, HLA-DPB1, GALNT18, TAF1D, SOD2, ATP6V0D1, CMTM8, RPLP2, SNX29, FKBP11, ARRDC3, FMNL1, CCL3L1, SLC7A5, CLNS1A, PSMC5, SBNO2, PPP3CA, HACD4, ANKRD12, ARHGAP24, NDUFV3, PSD3, HOMER1, RB1, PALD1, EIF6, RPL36AL, MAP3K3, RAB5A, CLDN11, INSIG1, NAMPT, DBI, ERF, TMEM97, APOO, FBXL14, CNOT10, GADD45B, ABCC4, PTPN22, CCL3, S100A6, APOD, IER3, SDHAF2, CLEC3B, CD40, MT2A, CLEC10A, LDHA, MGAT5, B2M, SAP18, MERTK, OPA1, APOC1, ELL2, ITPKB, HLA-DMB, ANKRD33B, LSM7, XYLT1, MPEG1, TUBA1B, C1orf115, MT-ND6, PHACTR1, BRD2, SIAH2, PPFIA1, SOX4, TNS3, PSMD6, MAFG, SPI1, DAPP1, RHEB, ATP1B3, SLC18B1, PARP14, GTPBP1, APP, LTBP2, ITM2C, RASAL1, CMTM6, TXNRD1, PRPF38B, ATP5F1B, MAF, NUBPL, FLI1, FAM20A, STX11, COX7C, SYNE1, VEGFA, TRABD, IL10RA, SLC6A12, SWAP70, SLC25A31, SLC25A3, CD99, SCN1B, SNAP23, CLCF1, SQSTM1, TNFSF9, LRRFIP2, CD59, ATF5, SLC20A1, PELI1, JMY, FHIP1A, HCST, RPL13, SNRPB, SESN2, ABCC5, HCAR3, TYMS, CCDC149, ST3GAL6, BPNT2, TMEM109, RPL24, BIRC7, CHORDC1, HAGH, SMCO4, LY86, DENND1A, COXFA4L3, SEC13, ARIH1, DUSP3, AKIRIN1, STAB1, F13A1, FLT1, UBE2C, FAU, SPCS1, MBD2, VPS37B, SELENOK, SLC9A9, RYBP, FUCA1, NR4A2, RPS19, TMEM106A, KIF13A, TPT1, GPBP1, RYK, UQCRB, SCML1, COPE, SHMT1, MZF1, NCOA7, BCL7B, EZR, HECTD2, STX6, KRT18, GSN, FBRSL1, STMN1, DSTN, EIF4E, HMGN1, PSMB8, LEPROT, RPS2, TUBB2A, WWOX, ITGB2, KCNQ1, ZNF331, LMNB1, EIF4A3, ICAM1, CENPN, PSMB9, PYCR1, NOAZFP, PNISR, ZNF721, PIN1, DNM1, ZNHIT1, SLC16A10, CD163L1, STARD13, TNKS, ALDOA, PFKL, GPR84, IRF4, KCNN4, GBE1, C1QBP, CD274, ACSL5, VAMP8, CALM1, YPEL5, URI1, IL1B, SF3B6, IL36R, SELENOH, IQSEC1, DNAJA1, ELMO1, BAK1, NFKB1, SYF2, ABCA1, RIN2, CXADR, HBP1, ITSN1, MAP3K2, BCL2, RAMP1, SKP1, KRT14, PAK1, SULF2, GABARAPL2, ATP5F1C, CD1C, ARIH2, LIMD2, SPEN, TRIM36, ARLN, RPL32, UBB, SLC39A3, TUBA1C, SRXN1, BMP6, PDXK, NOL4L, CDC42, TMEM176A, MKI67, CYFIP2, LSM2, ETV6, TFAP2C, UBE2D3, PLD4, RTF2, AHSA1, EIF3B, MED19, PCF11, ST14, SNRPC, EFNB3, CD72, IL1RN, RPL21, EDA, FCGR2A, RNF11, CSF1R, SAMHD1, RBM8A, EPN1, SGMS1, RPL41, RPS27, PFN1, MAPK8IP3, SLCO4A1, SLC25A11, TSPAN15, CD163, CUTA, OSTC, AFDN, SUMO1, TLE3, MYADM, SIPA1L1, INTS9, RNF10, FXYD6, SKIL, GPR157, OSBPL8, HINT1, SLC2A6, BID, ADNP2, CAPZA1, DHRS3, PARM1, RUBCNL, FARP1, CAPN2, CYSLTR1, JAZF1, PLEKHA5, HNRNPA0, HSP90B1, EMD, IRF7, DGKI, ZNF511, RPS28, AMPD2, RBM3, AURKA, H1-3, NPLOC4, LTC4S, TUBB, MS4A4E, CD68, GFRA2, SGK1, H3-3A, CD1E, S100A9, RND3, CFAP73, RPL18, BCL11A, TTC14, UCK2, SHARPIN, PTOV1, RGL1, CHMP1B, QKI, LMO2, QPCT, PNPLA8, DUS1L, VSIG4, IL4I1, RPS24, MCM7, KRT5, MAFF, TRIM69, HSPH1, HSPA4, WDR83OS, GPSM3, HLA-DOB, PLEKHB2, P2RY10, PAXX, CLTB, TAGAP, TSPO, ARL5B, TOMM34, ARHGAP6, PDE4B, PGLS, LST1, AZIN1, ALCAM, DAB2, CTNND1, LIPA, BACH2, SLC25A25, TTYH2, HMGN3, RNF139, HIF1A, CNPY2, MRPL28, SBSN, RND1, PRR13, PPIB, PKIB, SERTAD1, CLDN1, ALPK3, SCCPDH, SLC29A1, ENSA, ALYREF, KLHL6, ARL15, GABARAPL1, CYP2S1, KRT9, SNAP29, OLR1, LGALS7B, FGFR1, TNFSF13B, DYNLL1, DDOST, ZNF296, HIVEP2, DUSP8, TIPE3, SH2D4A, BIRC3, SCAND1, GYPC, PSAP, ZC3H12A, CCL2, APOC2, JUN, NDUFA3, ZSWIM7, CNDP2, ARL4C, ADK, RPL31, CFD, TNFSF10, RPL17, CD9, DIP2B, MMP19, DLX2, ARID4B, NGLY1, TMEM123, SNAI1, HSPA8, NDRG2, HMOX2, TCHH, SSR4, FOS, MXD1, RASGEF1B, RECQL, MOB3B, CENPW, DYNC1LI2, PHTF1, LAMTOR1, TRMT1, RELL1, FCN1, TANK, FNIP2, USP3, KRT1, NFKB2, ATP5F1A, FNBP1L, STAG1, RPS3, DCTN3, C1QC, SERPINH1, MCM5, PIM3, TTC19, RPS4X, MKNK2, PECAM1, CD48, GNAI1, SIK3, CD300A, CASP1, ETS2, EIF5, SRC, ATP1A1, ZBTB20, MAMLD1, FOXO3, CTDSPL, IGSF21, DIP2C, AGO2, MBNL1, TRPM2, THEM4, CYTH4, PSMB3, CYSTM1, GSTO1, H3-3B, RAB8B, UBN1, MKNK1, SUSD3, EEF1D, RPL9, HMOX1, AAK1, IL1A, YTHDF3, PHB2, PDIA3, RBM4, CYB561A3, LSM4, UNC5B, CCDC9, PTK2, SNRPG, LYSMD4, SPIDR, SORBS3, ADA, RPS13, SMARCB1, RPL27A, SCARF1, FAM162A, IGFBP4, GPX4, ST8SIA4, SUB1, TGFBI, APOE, METTL9, DDX39A, EIF4EBP2, TMEM176B, PITPNC1, TSPYL2, SRPRA, TRAF1, LGALS13, PDE4DIP, MGAT1, DAD1, AGPAT1, NFIA, RPS9, THBS1, STEAP1B, TCERG1, RPS6KA2, RPL4, DR1, PHLDA2, HSPA6, RUNX3, HSPE1, SECISBP2, CLEC2D, DXO, ST13, IFITM2, TOMM7, CDC42EP3, APOBEC3A, ISG20L2, PMAIP1, CXCL16, SARAF, BEX3, UPF2, PRMT9, NGRN, PARK7, SNX1, POMP, SGTB, GADD45A, RPS29, COL8A2, PRKAR2B, GNA12, NR4A3, SRGAP3, GJB2, AIF1, IGF1, LEPROTL1, MZT1, RPS15, CRELD2, SRSF7, EIF3G, RALBP1, MBP, RNPC3, RPL15, IL20, CHST7, TJP1, IL1R2, MT-ND2, PLIN2, RGS21, RNF4, RAB32, SEMA3C, ABL2, ATP6V1A, TMEM91, CAPN1, GDI2, NDUFA7, LPCAT2, RXRA, MEF2A, ALOX5, CELF2, HERPUD1, TXNIP, MZT2B, TNIP2, GPS2, ETF1, LIMS2, IER2, ID2, F11R, PLPP1, MPPED2, KAZN, CXCL12, RGS12, DDIT3, IER3IP1, COLEC12, SNRNP70, VASP, PHETA1, DUSP4, MAPKAPK2, KANTR, LRMDA, BAIAP2, EZH2, C2CD5, UBA6, PFKFB3, LUC7L3, LSP1, ARL4A, ZFX, PAPSS2, PKNOX1, RPL12, HPGD, LIMD1, CLECL1, ACAP1, MRPL11, NECTIN2, NPM1, GRN, ZNF609, GNA15, ARID5B, WHR1, ITFG1, ARGLU1, TUT4, PDE4A, BCAP31, RPL30, LDLRAD4, ZC3H12C, HPGDS, MTHFD2, EIF4A1, OGT, FOSL2, IQGAP2, TES, CXCL8, ELOVL5, SDF2, EXOC6B, PLXND1, ERCC1, TIMP1, HPS5, GUK1, SHC3, ATF6, NPL, WDFY3, FGD2, RENBP, RAB21, SLCO2B1, CD109, MYO1G, NHP2, KPNA4, SNN, DNAJB6, EEF1B2, ACP5, GTF2IRD1, USP38, GAS6, ZHX2, ZSWIM6, CAPG, BAG3, LAMTOR3, EEF1G, FRMD4A, SIRPB2, PDGFA, HES1, PLAUR, NSMCE3, MACROH2A1, DUSP10, GCA, SRGAP2C, RCN3, N4BP1, DUSP2, PLEKHM2, HIPK1, MS4A6A, FAM13A, N4BP2L1, SERP1, LRP1, PFDN2, TBK1, RAB5IF, MRPS24, RPS16, SYNJ2, DNMT1, UBAC2, NDUFB7, ARF5, HSPA1L, POC1B, GALC, LAIR1, YWHAQ, DAP3, DRAP1, RGS14, PGAM1, PHF19, IL32, ASMTL, THRB, OCIAD2, DUT, MTMR1, COQ10B, AFF1, NIBAN1, RBBP8, PACSIN2, PI4KB, NABP1, COMMD1, TSEN34, MDH2, TMEM8B, PLXNA2, H2AX, TUBA4A, CSGALNACT1, TFDP1, MPC2, SLC1A3, TTC17, YBX1, U2AF2, ADI1, CSRNP1, NCKAP1L, GAS7, MTSS1, PLTP, JMJD6, A2M, PDLIM2, BANP, MT-ND3, PHYH, TFPI, TIMM13, RIPOR2, SPN, RERE, SUMO2, SAMD1, RPS5, ATP6V0C, TNF, LRG1, FHL3, MIIP, PAPSS1, EIF2A, PIAS1, CALM3, ARMCX1, PDE4D, SYNGR2, FAM107B, PALLD, TET2, SEMA7A, ESYT2, CDYL, SNX3, SLC3A2, ENO2, HLA-DRA, DPYD, GLIPR2, TMEM106B, PLXDC2, PARP8, RPS21, LY6E, CKS2, CHMP1A, C9orf72, S100A8, FYTTD1, IFITM1, YWHAZ, ARHGAP5, HNRNPF, CCL22, RAB7A, TICAM1, EREG, AVPI1, MS4A4A, TNFRSF25, TMBIM6, DUSP1, TAB2, TMEM179B, CCDC170, GLS, RBKS, TCF25, AMD1, TRIR, CHCHD2, DDX18, KLHL15, SF3B4, SLC25A6, CYCS, PALM2AKAP2, SPAG9, ZFHX3, RAPGEF1, NDUFA11, CTSZ, ASGR2, VAMP2, AP3D1, MIMS1, FBXO34, SLC2A3, CCRL2, ITGB8, IL7R, CXCL3, BNIP2, DPP9, NFKBID, CGAS, NT5C, RBCK1, RAB31, ATRN, RTL8C, NRN1, QTMAN, BRK1, CEBPD, SPINT2, USPL1, ENTPD7, TRERF1, TP53I13, RPL19, PANK2, NFKBIE, PRMT1, DBNDD2, TNIP1, DUSP23, TRIM25, PABPC1, LAPTM5, RANBP1, CHST2, BAZ1B, RHOBTB1, PTBP3, BTG2, DDT, SRGAP2B, SYNCRIP, SMPDL3A, BZW2, CCT2, IGFLR1, FASTK, ERN1, APPL1, BBS9, SOD1, MYOM2, PPA1, FES, FKBP5, CD55, DISP1, MAMDC2, STK38L, TMEM59, CALCRL, EPB41L1, TPR, LILRB5, B3GNT5, HRH1, MYO1E, PLEKHG5, HK2, RPS27A, LIMS1, CMSS1, FOXP1, ANXA1, PNPLA2, ZBTB16, TRIM8, FAM177A1, DNAJB9, PPP1R2, STON2, COPS3, PITHD1, AP1S3, UBXN2A, AKAP13, RGCC, KRTCAP2, SELENOM, RPS27L, ME1, CD14, ARHGAP18, TBC1D4, MAP1LC3A, ZFAND5, RGS2, USP14, LITAF, ODC1, FCER1A, S100A11, ZFYVE16, JPT1, SIGLEC10, RASSF7, ATP5MC3, RNF114, CBR3, ATXN1, SLC25A29, RPL27, HTRA1, RPL14, CCL4L2, CWC15, DDIT4, WDFY2, ZNF184, USP12, TCIRG1, MARCKS, MRPL16, CFP, DYNLT3, RHOG, CDKN1C, HLA-DQA2, SDCBP, RPL35A, TNRC18, GPR183, TRPM4, HSPB1, MCOLN2, NRDC, SLC25A24, GSAP, ISG20, GNAS, KRTDAP, RBM27, AREG, C12orf57, SLC25A33, ATP6V0B, CCR5, RPL36A, UBE2E1, CBX5, XBP1, RARRES1, UBE2K, MAP2K3, RRM1, RPL7A, AATF, TMEM70, RAP1GDS1, SLC9B2, TUBB4B, TPM4, DNAI2, CCNB2, CARD9, TAX1BP1, TMEM9B, MB21D2, CTSB, SBDS, H2AC7, RSRC2, NUDT1, ANAPC11, RSL24D1, ATP6V1H, TSPAN13, GTF2B, RHOF, VCAN, MICOS10, PTGS1, CLIC1, ANPEP, RIPK2, XPNPEP1, TSC22D2, CDC37, PTRHD1, VAT1, RPS6KA1, PTPN13, AFF3, ADAM19, SPINK2, RASAL3, JOSD1, P4HA1, ENOSF1, RARA, TFPT, ACAT2, PTTG1, LPAR6, COMMD5, TGIF1, GSTP1, CSTA, EPS15, POLR1H, MZT2A, COPB2, CISD2, GM2A, INHBA, TACSTD2, COMMD3, GPCPD1, MT-CYB, PDLIM7, BHLHE40, PHB1, EOLA1, VDAC2, PSMB6, PSPC1, RNASEK, ACSL4, SELENOP, NR4A1, KLF7, LILRA6, PLXDC1, ETV3, CHD1, NRP1, KDM5B, SLC7A11, NUDT5, SPIB, MEF2C, LRRC59, PAF1, UBE2W, UBE2B, TRIM28, BTF3, PRKCH, ANKRD28, PTPRE, COX5A, EIF1, CDK14, PTMS, CD69, MPST, METRNL, ATP5MC2, HLA-A, TENT5A, GNG5, RPL34, ADRM1, ANKRD37, PSMA2, CSNK1G2, PA2G4, FTL, PGK1, NAA50, ERGIC3, DUSP22, TPCN1, BTBD9, COX6A1, OTULIN, PPP1R13B, ANXA11, CCND2, BICRAL, DUSP5, AKAP10, THRAP3, TSEN15, SERPINF1, RPP21, RGS16, IL2RG, ARHGAP31, PSMB1, TRA2B, RNF126, MGST3, N4BP2L2, SKIC8, IGF2R, IFRD1, EBP, IER5, YME1L1, FOLR2, CAND1, TUBB1, PEAK1, YBX3, SMAD7, AP2S1, STX12, PERP, TERF2IP, HMGB2, CDK2AP2, ATP13A3, ACTG1, CHMP4A, H2AZ1, CDT1, SRGAP2, NME2, RNF24, COTL1, REL, WHAMM, OTUD1, GPAT3, CYTIP, SERF2, TIPARP, NUFIP2, ARMCX6, SCN9A, PPP1R15B, RDX, DAZAP2, CLEC4A, MGLL, GK, BAZ1A, NHSL3, TMEM219, IDO1, POLR2H, CHAD, DENND4C, DACT3, CD86, PPM1G, OXSR1, CLIC2, TMEM94, PPM1D, CDKN1A, TBC1D8, CSF2RA, RPL18A, SNRPD2, NFAT5, DCTN4, RNF150, CHD3, FAS, PSMG4, RELCH, UAP1, GAS2L3, RPL3, DCXR, CLDND1, ZFP36, PYGL, RPLP0, ADA2, FER, EIF1AX, AKAP17A, TIMP2, ABTB2, RAPH1, RPL38, RASSF3, KMO, ITM2B, PSMA3, ATG3, OAZ1, CSK, EGR4, ZNF165, GOLGA4, SMARCD2, PHYHIP, KDM6A, EEF2, NUDC, NCOA1, MARCKSL1, TNFRSF1B, RASSF5, ID3, RAB3A, SON, RHOC, TRAF3, PPP1R15A, HIVEP1, MSRA, NKIRAS2, SERBP1, ANXA5, FYN, GNGT2, MAGOH, CARD19, SULT1A1, MYO7A, CUEDC2, RPS14, DSP, AP1B1, BCL2A1, FIS1, COLGALT1, ELOC, FCHO2, LAT2, TTC28, NME4, ZNF800, CDR2, BTG3, ALAS1, TUBA1A, CTDSP2, MTCH1, MYL12A, FABP5, MALT1, DENND1B, CEMIP2, OPN3, MYL12B, ADIPOR1, CCT3, SPARC, ITPR2, TUFM, TIMP3, QPRT, RPS6, DHX9, ATP2C1, UBE2G2, ACTB, MYO5A, PRDX3, ANXA6, GGNBP2, SPATA20, DNAJC3, CPVL, BCL2L11, G0S2, LPCAT4, ZBTB21, LSR, RAN, CNN2, PPM1M, DDX17, MSI2, NRARP, BBX, GRAMD4, SLC38A11, ITGAX, IDH2, GLIPR1, STRBP, PCLAF, CCDC107, NUDT16, CALR, KDM6B, LY9, MT-ND1, ETFA, DHX15, EHD1, ETHE1, RPL37, NAALADL2, NAIP, TYMP, PRKN, MRPL55, MTM1, UCHL3, FSCN1, KDSR, AQP9, CA2, PHLDA1, SLC25A5, UBE2A, RGS10, CACYBP, SUPT6H, TMEM14C, TNFAIP8, TCEA3, IDI1, C18orf32, TBC1D14, PPIH, HSP90AA1, FMNL2, CD47, RBMS1, UACA, ARHGDIA, KIFC1, RPS7, ENO1, CHIT1, ANKRD9, CCR6, CST3, CCT8, PRPF40A, IL1R1, HAUS4, NASP, H4C3, B4GALT5, LAGE3, TMSB4X, HNMT, TRPT1, SLC25A38, QSOX1, SLC39A8, ALOX15, FAM3B, PXDC1, BATF3, CD207, TSN, HCLS1, SRSF3, CBL, RTRAF, RPS8, RPL28, YIPF6, CLEC2B, RPL5, LRIF1, POLR2J, NBPF1, FBXW7, FHIT, PCBD1, PTPN1, NAP1L1, MCL1, SCLT1, RABAC1, CMKLR1, ARHGEF10L, CPSF6, MAZ, UBA52, MIDN, HMGB1, HSPA2, PLSCR1, FMN1, FABP4, MT-CO2, OTOA, ZNF24, PRCP, RPH3AL, FNDC4, NOCT, NXN, UGCG, JUND, CLK1, NAA10, PRDX4, RAB10, EXOSC6, D2HGDH, KLF3, TRIM22, ZNF385A, TM6SF1, TPM1, TRAPPC4, ARHGDIB, MTA3, TALDO1, RPLP1, LGALS12, MELTF, UBE2E3, DNLZ, IL23A, FCGRT, DTNA, SOCS3, ISCU, NISCH, TBC1D22A, USP36, SAR1A, KDM4C, IFRD2, HOOK3, FOSB, MAFB, MIF, CCDC57, TRIP10, RBPJ, SNX8, MRPL57, S100A4, OLFM2, ZEB1, PDXP, FKBP4, FCGBP, MAPRE1, CHD2, CKS1B, ATP6V1B2, RFTN1, EIF3K, BTG1, SAT1, TPRG1, PPP4R3A, PRDX1, S100A10, TRPC6, TNFSF12, HMGB3, PCCA, TBXAS1, MVB12B, PPP2CA, ANKS1A, CDK1, C17orf67, SLC25A51, DNTTIP2, PRKCD, MASTL, PPP2R1A, RAB9A, RAB7B, GNA13, EVI2A, DEF8, TOB1, BACC1, FPGS, PHKG2, HNRNPA1, ZC3HAV1, ABCA9, CD83, MRPL41, NRROS, PNRC1, DUSP21, AHNAK, BTAF1, DYNLT1, ANP32B, PPFIBP1, SYAP1, CYRIA, EMC3, EIF2AK3, FLII, DHRS9, NKTR, WTAP, TNFAIP2, CCL4, CPM, HES4, LGALS3, ADORA2A, BCL3, H1-0, BRD4, DNAJB11, CTNNBIP1, CDV3, NAGK, GLUL, RTCB, PDGFC, APRT, NPAS3, RUNX1, COA3, PSME1, NDUFA13, SELENOT, ODF2, CHAF1A, NFE2L2, GPR137B, LSM8, TBC1D7, WLS, CLEC9A, ZZEF1, CIMAP1B, LDLRAD3, FPR1, GPR65, MMP12, PLEK, CD81, LSM5, MT-ND4, SERPINB9, PPIF, FKBP1A, RNF213, CXCR4, DCAF7, HSPA1B, HDAC1, PTGER4, VDR, CYBA, PPARG, SDF2L1, UST, CCDC138, REEP5, EMB, DEDD2, HPRT1, RACK1, RPL8, MAP1LC3B, TBC1D1, HLA-DQB2, SLC18A2, RGS13, AKT3, MACO1, IL10, SLC38A1, GNG10, DYNC1H1, WDR74, TYROBP, LSAMP, EDF1, TMSB10, LAMP1, RABGEF1, ARL8B, SUPT4H1, UFC1, TAPT1, DNAAF9, KIAA1549L, ABCA6, CST7, TRPS1, CD70, POLR1F, LPXN, ANXA2, SERPINB1, RGS22, IRAK2, RSL1D1, CCND3, ARFGEF1, BTF3L4, AKIRIN2, UPP1, EIF4G2, ACTR10, IL1RAP, MAP3K21, EIF3L, RPL39, GNL3, IAH1, MT-CO3, RCSD1, PLCL2, SFTPD, MMP9, SLIRP, CENPS, GNAQ, PTMA, LHPP, LAPTM4A, TASL, CSNK1D, UBE2R2, ATP5MC1, MGST2, TENT4B, FLNA, MED12L, EPCAM, SESN1, RGS19, TMUB1, PRKCB, CYBB, KLF4, ARPIN, ACTN1, HLA-DRB1, NFKBIZ, RNPEPL1, TLE5, CTSD, PID1, KRT2, SUCNR1, ASTL, PCBP1, CORO1A, NAF1, SNX20, NRP2, TP53BP2, CKLF, SERINC5, SNW1, KLF10, ATP5F1E, SLAMF7, FGFR1OP2, SESN3, GLA, TMEM14B, WASF2, PRRG4, EGFL7, THRA, PLEK2, RAB22A, ACTRT3, ATF7IP2, RSRP1, VPS8, SMIM7, GNG7, HLA-DPA1, CCNI, LCP1, MRC1, SHMT2, FGL2, PPP2R5E, RPSA, YIF1A, SH3KBP1, CREB3, SLC2A1, EIF2B1, SLC25A19, LENG8, LGALS2, SEPTIN6, STXBP2, HDAC9, KYNU, RANBP2, NAV2, HLA-B, C1QB, SPG21, ZNFX1, RELB, C4orf33, RAB12, HLA-DRB5, KLHDC3, STIP1, RBM38, ATM, FUS, EMILIN2, DDX3Y, CTSL, CALHM6, TMEM37, CDK2AP1, CTNNBL1, CFLAR, PRMT7, KPNB1, ZNF267, KANK2, MPV17, HSP90AB1, CSNK1A1, HSPA1A, OSER1, NXT1, TNFRSF6B, AGAP1, WAPL, PER3, NARF, SNRPA1, NDUFS7, ADGRE2, PTPN12, SRP54, CD44, MOB3A, PRC1, ADAP2, MRPL18, KIF2A, MT-ATP6, UBC, STK17B, TCP1, HLA-DQB1, ARPC1A, BACH1, CD63, FFAR4, GPC6, CASP4, HBEGF, C1QA, MANF, GPR108, RPL10, CD52, ZNF703, COL6A2, SH2B2, DENND4B, PMP22, CPEB4, ABI3, TNFAIP3, NAPA, RPS4Y1, LPP, SPINT1, KCNMA1, RPL26, RPL6, TSPAN33, DOCK4, SNAPC4, SIVA1, PRELID1, GAPDH, BCL6, BRAF, P2RX7, UPF3B, MAD2L2, NDUFB2, NINJ1, SRRM2, PCIF1, RNF145, NKRF, NCF4, ICAM3, RPS11, OSM, TREM2, PTGER3, H2AZ2, EEF1A1, PTGS2, POGLUT1, STK10, MAN1A1, PLD3, CHPT1, FGF13, ERICH1, CCSER1, HCK, NFIL3, LAMP3, CD74, WWP1, ZNF277, CD300C, C1orf52, IGFBP7, PAM, SPRED1, SRGAP1, MGMT, TAGLN2, RALA, ITGB7, CD1B, MLEC, EDEM1, VWA1, TRAF4, RBM17, HNRNPU, DNAJA4, RRAD, AKR1A1, REV3L, GEM, AUTS2, ARRDC1, SH3BGRL3, SDC2, IMPDH2, TCEAL9, GNAI2, PSMD13, RFX3, NRM, PSMA5, PLA2G7, ADGRG6, CXCL2, PKM, UQCRH, OS9, GRAMD1A, TIPRL, RPL35, ACTR3, CTSC, FHL1, GLRX, IBTK, DCLRE1B, FOXN3, JARID2, RRBP1, ATF3, HSPA5, CD36, CTSH, ATAD2B, ATP2B4, BLVRB, PLXNC1, HMGA1, RGS1, ATG7, ALKBH7, ARF4, GIMAP7, C3AR1, MTHFD1L, CBFA2T2, NUPR1, SEMA6B, ARRB2, SAT2, ATP8B4, ACOT7, NME1, MYO15B, SF3A3, RHOBTB3, USP37, EXOC3, IL13RA1, GABARAP, CNRIP1, MAP3K8, KCNJ15, POLE4, CENPF, ALDH2, KBTBD8, JOSD2, TOR3A, ZFAND2B, COL6A1, PTPN6, LYZ, DNAJC1, ILF2, LMNA, PAN3, RNASE1, CSRP2, AKAP12, IDH3G, BASP1, CFL1, TAMALIN, FGR, RPS15A, RCBTB2, TRAFD1, DNASE2, DMXL2, TAP2, EYA2, SELPLG, XPO1, RILPL2, SYK, SERPINA1, ESCO2, ERP29, SPRED2, SIRT1, MAPK6, RNF130, HNRNPC, SNRPF, PDE7A, SLC9A7, MID1IP1, STAT4, NSD2, RPL36, KPNA2, MAP2K1, NDUFB11, RTF1, CYP27A1, RPS12, FAM53C, NDEL1, PMPCB, BCAS3, SDS, RAB11B, SLC12A9, HOMER2, CDC42EP2, RPS23, MAF1, BNIP3, HLA-DQA1, LGALS1, CREM, SPCS2, CCR7, SLC7A8, HFM1, IFI30, RPS18, SLC25A37, FAM174C, PIM2, CCT4, SAMSN1, CDH20, AKR7A2, PDK4, PEA15, ADCY3, STX4, TST, NFKBIA, RPS10, RPL11, MLF2, EMC6, ARPC3, SIGLEC1, ZEB2, CLEC5A, LAD1, RPL22L1, INPP5F, DNAJB4, WARS1, TRIM13, UBE2S, PRDM1, CPNE1, PMEPA1, SLC1A5, RPL29, P2RY14, PTGES3, CELF1, PAPOLA, LRP11, GPR34, BCAS2, FAM241A, GPNMB, NAPG, LPAR3, LGALS9, RBM42, CYBC1, MED13, COMMD6, RAP1B, GFUS, LTB, ASAH1, RNPEP, C5AR1, TBC1D5, HCAR2, EIF3F, METTL23, PSMA6, OGFR, CD58, ARF6, CSTB, INTS6, MAP4K3, MAP2K4, UBALD2, ANAPC16, KIF1B, ZCRB1, RALY, ATP5MG, FTH1, GPRC5A, TPI1, FXYD5, RBFOX2, PSMD8, NDUFV2, NPC2, TSEN54, FAR2, SAP25, SEC61B, DNAJB1, MAP4K4, LAMB3, LGMN, EFHD2, VENTX, UBE2J2, RNF5, TBC1D16, CD1A, SERPINB6, CD80, SLC8A1, ZFAND2A, DDX21, S100B, ETFB, ARHGAP4, KLF6, SF3B5, EGLN3, SVIP, VASH1, RBM14, CARD16, RPS3A, CSF1, ARHGAP22, TNFSF14, AP2A2, HLA-DMA, NDUFA6, CDH1, SRGN, CLIC4, AOAH, SH3BP5, RAB5B, RPL23, YWHAH, VIM, FBP1, HSPD1, ADAM8, ISG15, SNX24, CAT, IFITM3, TXN, SLC5A3, JUNB, MYL6, ASL, PNP, PARL, COX4I1, RPL10A, CAMK1, PIK3R1, CRIP1, SMG1, DENND4A, SNU13, WNK1, LUC7L2, NCF1, COPRS, SLC40A1, ITGAM, SLAMF8, ZBTB10, ENY2, MS4A7, CD209, MBOAT7, MSR1, CCSAP, UBQLN1, EPHX1, MBD4, GZF1, KCNK6, HLA-C, RPS26, SRSF9, LYVE1, TNS1, ARHGAP9, PPIG, LPL, DUSP6, YARS1, SH3YL1, FRMD4B
